Paper: PMC9019691
Gene lists read by software from the paper's tables and supplementary files (Rummagene). Names were converted to human gene symbols, whatever the organism studied; row order is not kept.

Column: Supplementary_Data1.xlsx-RA-vs-ND_limma_Dif-Table_SI_All_the_differentially_expressed_genes_between_the_RA_groups_and_OA_groups_of_samples_amongst_the_three_datasets
Caption: upregulated and 202 downregulated genes, in the RA samples compared with the normal samples (**Table SI**)  All the differentially expressed genes between the RA groups and OA groups of samples amongst the three datasets
Genes (476): AASS, ABCA8, ABLIM1, ABTB2, ACACB, ACADL, ACAP1, ADAM28, ADAM8, ADAMDEC1, ADCY2, ADCY7, ADGRE2, ADGRG2, ADH1A, ADH1B, ADH1C, ADIPOQ, ADIRF, ADM, AGTR1, AIF1, AIM2, AKR1B10, ALOX5, ANGPTL7, AOAH, AOC3, APBA2, APLNR, APOB, APOBEC3B, APOBEC3F, APOBEC3G, APOD, APOL1, AQP9, ARC, AREG, ARHGAP25, ARHGAP4, ARHGAP45, ATF3, ATP1A2, ATP2A3, BARD1, BATF, BCL2A1, BCL6, BIRC3, BLNK, BMP4, BSCL2, BTC, BTN3A2, BTN3A3, C1orf21, C6, C7, CA2, CAMTA1, CAPG, CASQ2, CCDC88C, CCL13, CCL18, CCL19, CCL25, CCL5, CCN1, CCR2, CCR5, CCR7, CD14, CD19, CD2, CD24, CD247, CD27, CD37, CD38, CD3D, CD3E, CD3G, CD40LG, CD48, CD52, CD7, CD72, CD79A, CD79B, CD86, CD8A, CD96, CDC20, CDC42EP4, CDH11, CDH13, CDH19, CDKN1A, CDO1, CEBPD, CEMIP, CES1, CFB, CFD, CFP, CHN1, CHRDL1, CLEC10A, CLUL1, CNN1, COBL, COL1A1, CORO1A, CR2, CRIP1, CRLF1, CRTAM, CRY2, CRYAB, CRYBG1, CSF2RB, CST7, CTSC, CTSS, CTSW, CX3CR1, CXCL1, CXCL10, CXCL11, CXCL13, CXCL2, CXCL5, CXCL6, CXCL9, CXCR3, CXCR4, CXCR6, CYBA, CYBB, CYFIP2, CYP27A1, CYP4B1, CYTIP, DAZL, DDR2, DDX3Y, DEPP1, DIO3, DLGAP5, DOCK10, DOCK2, DUSP4, DUSP8, DYRK3, EDNRB, EGFR, EGR1, EIF1AY, ELANE, EMX2, ENPP1, ENTPD1, EREG, EVI2B, EZH2, FABP4, FAH, FAM107A, FAP, FASN, FBLN2, FCGR2B, FCMR, FCN1, FGF9, FKBP5, FLRT2, FMO1, FMO2, FOS, FOSB, FOSL2, FOXC1, FOXC2, FOXM1, FOXO3, FRMD4B, FSTL3, FYB1, FZD2, G0S2, GABARAPL1, GADD45A, GADD45B, GAP43, GBP1, GDF15, GFRA2, GGH, GNLY, GPD1, GPR171, GPR18, GPR65, GPRC5A, GPX3, GSN, GZMA, GZMB, GZMH, GZMK, HAS1, HBEGF, HES1, HK3, HLA-DMA, HLA-DMB, HLA-DOB, HLA-DPB1, HLA-DQA1, HLA-DQB1, HP, HSPB6, ICAM3, IDO1, IER2, IER3, IFI27, IFIT1, IGFBP5, IGFBP6, IL10RA, IL15, IL1R1, IL2RG, IL32, IL36R, IL6, IL7, IL7R, INHBB, IRAG2, IRF4, IRS2, ISG20, ITGA4, ITGA7, ITGAL, ITGAX, ITGB2, ITGB7, ITK, JAK2, JCHAIN, JUN, JUNB, KCNK3, KCNN4, KDM5D, KIF11, KLF4, KLF9, KLRB1, KLRK1, KNTC1, LAG3, LAMA2, LAMA3, LAMP3, LCK, LCP1, LDLR, LEF1, LEP, LGALS2, LIF, LILRB2, LILRB3, LILRB4, LIPE, LMO3, LMOD1, LOXL1, LOXL2, LPL, LPXN, LRCH1, LRRC15, LST1, LTA4H, LTB, LTBP4, LY75, LY9, MAFF, MAOA, MAP1B, MAP4K1, MAST1, MATK, MELK, MMP1, MMP3, MMP9, MOXD1, MS4A1, MSX2, MT1X, MXRA5, MYBL1, MYC, MYH11, MYOC, NCKAP1L, NCOR2, NDC80, NDRG2, NFE2L3, NFIC, NFIL3, NID2, NKG7, NLGN4Y, NMI, NOVA1, NPAS2, NPY1R, NR4A1, NR4A2, NR4A3, NREP, NRGN, NTRK2, NUP210, OSBPL3, P2RX5, P2RY10, P2RY6, PASK, PC, PCDH9, PCK1, PCLAF, PDE4B, PDK1, PDK4, PENK, PER1, PHKA1, PIM2, PITX1, PLA2G7, PLAAT4, PLCG2, PLEK, PLIN1, PLIN2, PLN, PLPP3, PLS1, PLXNC1, PNMT, PNOC, PNPLA2, PNRC1, POU2AF1, PPARG, PPP1R15A, PPP1R16B, PRF1, PRG2, PRKCB, PSMB10, PSMB8, PSMB9, PTGS2, PTPN7, PTPRC, PTPRCAP, PTTG1, PTX3, QPCT, RAC2, RAD51AP1, RAMP2, RASGRP1, RBP4, RGS16, RHOB, RHOBTB3, RHOH, RND1, ROR2, RPS4Y1, RRAD, RRM2, RTN1, RUNX3, S100A9, SCD, SCN9A, SDC1, SDC3, SDC4, SEL1L3, SELL, SELPLG, SEMA3E, SEMA4D, SERPINA1, SERPINA3, SERPINA5, SFRP1, SH2D1A, SIT1, SIX3, SLAMF1, SLC16A7, SLC19A2, SLC39A8, SLC6A3, SLPI, SMPDL3A, SOCS3, SOX5, SP140, SPEG, SPOCK2, SPP1, SPRY2, ST6GAL1, ST8SIA1, ST8SIA4, STAT1, SVEP1, SYK, TAP1, TCL1A, TDO2, TENM4, TFEC, TGFBR3, THY1, TIMP4, TIPARP, TK1, TMEM158, TMOD1, TNFRSF17, TNFRSF4, TNFSF10, TNFSF11, TNS2, TOP2A, TPD52, TPX2, TRAF3IP3, TYMS, UCP2, USP9Y, VAMP8, VEGFA, VEGFD, VNN2, VOPP1, WASF3, WASL, WIF1, WNT11, WNT5A, ZAP70, ZBTB16, ZFP36, ZIC1
